Paper: PMC11639085
Source: Rummagene, which extracts columns of genes from supplementary tables. Genes are given as human symbols even where the study used another organism, and not in the table's order.

Column: main.nxml-Table_1-Protein; mmc3.pdf-5-Table_1
Genes (12): C1QTNF9 DBI EGLN1 FSHB MAPK9 MRI1 NCR3LG1 NUCB2 POFUT3 SBSN SIGLEC12 UROD

Column: mmc2.xlsx-Table_S5-Unnamed_2; mmc2.xlsx-Table_S10-Table_S10_SMR_and_HEIDI_test_for_proteome-wide_MR-identified_proteins; mmc2.xlsx-Table_S10-Unnamed_2; mmc2.xlsx-Table_S13-Table_S13_Druggability_of_proteins_potentially_causally_associated_with_PCOS
Genes (65): ADH7 C1QTNF9 CCN2 CD14 CDH15 CEACAM16 CHMP6 CLEC7A CPM CRELD1 CSF2 CTRB2 CXCL11 DBI DNAJB6 EGLN1 ELANE ENTPD6 F3 FABP2 FBN2 FSHB HABP4 IDI2 IFI30 IL12RB1 INPP5B LAG3 LRRC37A2 MAPK9 MAPRE1 MRI1 NAGLU NCR3LG1 NME3 NPL NUCB2 ORM1 OSTN PCDH9 PCOLCE2 PER3 PLA2G2A POFUT3 POSTN PRRT3 PSG5 QPCTL RCN1 RET SBSN SCG3 SERPINA10 SH2B3 SHANK3 SIGLEC12 SIGLEC14 SNX15 TFRC TGOLN2 TIMD4 TNFAIP8 UROD VNN2 VWA1

Column: mmc2.xlsx-Table_S6-Unnamed_2; mmc2.xlsx-Table_S7-Unnamed_2
Genes (64): ADH7 C1QTNF9 CCN2 CD14 CDH15 CEACAM16 CHMP6 CLEC7A CPM CRELD1 CSF2 CTRB2 CXCL11 DBI DNAJB6 EGLN1 ELANE ENTPD6 F3 FABP2 FBN2 FSHB HABP4 IDI2 IFI30 IL12RB1 INPP5B LAG3 LRRC37A2 MAPK9 MAPRE1 MRI1 NAGLU NCR3LG1 NME3 NPL NUCB2 ORM1 OSTN PCDH9 PCOLCE2 PER3 PLA2G2A POFUT3 POSTN PRRT3 PSG5 QPCTL RCN1 RET SBSN SCG3 SERPINA10 SHANK3 SIGLEC12 SIGLEC14 SNX15 TFRC TGOLN2 TIMD4 TNFAIP8 UROD VNN2 VWA1

Column: mmc2.xlsx-Table_S8-Unnamed_2
Genes (24): ADH7 CD14 CRELD1 CTRB2 CXCL11 EGLN1 ELANE FABP2 HABP4 MRI1 NAGLU PCDH9 PCOLCE2 PLA2G2A POFUT3 PSG5 QPCTL RCN1 SERPINA10 SHANK3 SIGLEC12 SIGLEC14 VNN2 VWA1

Column: mmc2.xlsx-Table_S9-Unnamed_2
Genes (59): ADH7 C1QTNF9 CCN2 CD14 CDH15 CEACAM16 CHMP6 CLEC7A CPM CRELD1 CSF2 CTRB2 CXCL11 DNAJB6 EGLN1 ELANE ENTPD6 F3 FABP2 FBN2 FSHB HABP4 IDI2 IFI30 IL12RB1 LAG3 LRRC37A2 MRI1 NAGLU NCR3LG1 NME3 NPL NUCB2 ORM1 OSTN PCDH9 PCOLCE2 PER3 PLA2G2A POFUT3 POSTN PRRT3 PSG5 QPCTL RCN1 RET SBSN SCG3 SERPINA10 SH2B3 SHANK3 SIGLEC12 SIGLEC14 SNX15 TFRC TGOLN2 TIMD4 VNN2 VWA1

Column: mmc2.xlsx-Table_S11-Unnamed_2; mmc2.xlsx-Table_S12-Table_S12_PPI_analysis_among_current_medications_and_identified_potential_causal_proteins_using_the_Search_Tool_for_the_Retrieval_of_Interacting_Genes_STRING_database
Genes (22): AR DPP4 ESR1 FSHR GLP1R GNRHR HMGCR LHCGR MT-ND1 MT-ND3 MT-ND4 MTNR1A MTNR1B NDUFB3 NDUFB8 NDUFS2 NDUFS3 NDUFS8 PGR PPARG PTGDR SLC6A4

Column: mmc2.xlsx-Table_S12-Unnamed_2
Genes (16): ADH7 CCN2 CPM CTRB2 CXCL11 DBI FABP2 FSHB HABP4 IDI2 MAPK9 PER3 POSTN PSG5 RET TFRC
